Paper: PMC9325906
Gene lists read by software from the paper's tables and supplementary files (Rummagene). Names were converted to human gene symbols, whatever the organism studied; row order is not kept.

Column: mmc3.docx-1-Amplicon
Genes (6): ATP5PF, F2, F3, F5, F7, F8
